Paper: PMC11949895
Gene lists read by software from the paper's tables and supplementary files (Rummagene). Names were converted to human gene symbols, whatever the organism studied; row order is not kept.

Column: fphar-16-1552707.nxml-TABLE_2-Kinase
Genes (5): AKT1, KDR, MAPK1, MAPK3, PTK2
